Paper: PMC8602418
Source: Rummagene, which extracts columns of genes from supplementary tables. Genes are given as human symbols even where the study used another organism, and not in the table's order.

Column: 41598_2021_1877_MOESM1_ESM.docx-0-Protein_name
Caption: expressed at least two-fold in the PVN vs. CT comparison (Fig. 2A, and Table **S1**)  Supplementary Information
Genes (182): A2M AATF ACADS ACSL4 ADAM10 AKAP12 AKR1C2 AKR1C3 ALDH3B1 ALDH7A1 ALDOC ALOX5 ANXA6 APBB1IP APOA1 APOA2 APOA4 APOC1 APOC3 ATP2B2 B4GALT1 BASP1 BRMS1L C3 C4A CALB1 CAND2 CCDC18 CD37 CD53 CDH15 CLC CPA3 CST7 CTSS CXCR4 CYP20A1 DCD DDX56 DEFA1 DPP4 EGLN1 ELOF1 ENO2 EPCAM EPX FAM89A FAU FGB FGG FLNB FOXG1 FOXO1 GATA1 GATM GC GGACT GLS2 GNL2 GNL3 GPSM1 GSTM4 GSTT1 GTSF1 GYPA H1-2 H1-4 H1-5 HBE1 HBZ HLA-A HLA-B HLA-C HLA-DPA1 HLA-DRB1 HMGCS1 HMGN1 HP HPR HVCN1 IFITM1 IGL IL16 INS ITGA2B ITGB2 ITGB3 JAZF1 KIAA1671 KNG1 LBR LDHA LDHD LGALS7 LHPP LIMS4 LLPH LPCAT2 MFGE8 MGST1 MPI MPO MT1G MT1H MT1X MTAP MYH10 MYO10 MYO1G NCF4 NEFH NIPSNAP1 NOL6 NOP16 NSA2 NSFL1C NUDT22 ODC1 OPA1 ORM1 ORM2 OXA1L P2RX4 P4HA1 PDCD11 PDK1 PER2 PF4 PFKFB4 PGK2 PGM1 PHGDH PIGQ PIP PPBP PPIP5K1 PRDX3 PRG2 PRG3 PRRC2A PRSS57 PRTN3 PTGR1 QPRT RAB3D RAB44 RAB6A RASSF2 RNASE2 RPL14 RRP7A RSF1 RUFY2 SAA2-SAA4 SCARB1 SEPTIN1 SERBP1 SERPINA1 SERPINB5 SIRPA SLC16A3 SLC25A21 SLC2A3 SLC6A9 SOS2 SPG11 SRRM1 SRXN1 TBL1X TTR TXLNG TXNIP TXNRD2 UBTF UTP11 VTN VWA5A WDR1 WDR87 ZNF395 ZNF593 ZNF614
